Gene lists read by software from the paper's tables and supplementary files (Rummagene). Names were converted to human gene symbols, whatever the organism studied; row order is not kept.

Genes (9): F7 F2 F11 F9 F8 F5 F10 F3 ATP5PF
Column: v1.xml-Table_1-Formulation; v1.xml-Table_2-Formulation

Paper: PMC13516058
